Gene lists read by software from the paper's tables and supplementary files (Rummagene). Names were converted to human gene symbols, whatever the organism studied; row order is not kept.

Genes (9): ADM2, ANGPTL6, CLPP, FGF21, LONP1, PARL, PHB1, TRAP1, YME1L1
Column: jme-61-R91.nxml--Gene_name
Caption: mitokines induced by mitochondrial stress may be a novel target for obesity and diabetes. **Table 1**  Effects of UPRmt signaling components on metabolic phenotypes in mammalsHspd1TRAP1PHBHSP72Oma1LONCLPPYME1L1PARLGdf15ADM2ANGPTL6FGF21

Paper: PMC6145237
